Gene lists read by software from the paper's tables and supplementary files (Rummagene). Names were converted to human gene symbols, whatever the organism studied; row order is not kept.

Genes (51): MMP1, MT1A, SLPI, HPR, IFI27, ADM, S100A10, IFIT3, DDIT4, H1-4, MMP7, CXCL9, MT1E, IL21R, NFIL3, APOC2, COL10A1, TBX21, SDC4, IFIH1, NAMPT, MT1B, TGM2, HP, PTX3, H1-2, LUM, TNF, ADAMTS4, RSAD2, CCR5, H1-3, BATF2, GPX3, COL15A1, COL3A1, EGR2, SAA1, CD83, ACKR1, IFI44L, MT1M, IFIT2, GADD45A, GZMH, EPSTI1, THY1, MT1X, IFI6, NNMT, GZMA
Column: 12891_2025_8563_MOESM3_ESM.tsv--node1

Genes (48): S100A10, HP, TGM2, EPSTI1, MT1X, GADD45G, NNMT, CD83, LOXL2, MMP1, NFIL3, MT1M, RSAD2, IFI44L, GZMA, COL10A1, H1-4, MT1E, TNFRSF25, KLF9, IL21R, SDC4, MT2A, IFIH1, CCR5, IFI27, CXCL9, IFIT2, HPR, IFI6, COL3A1, H1-3, GZMH, GADD45A, TNF, PTX3, XAF1, ZNF683, EGR2, COL15A1, IFIT3, LUM, SAA1, MMP7, H2AC18, THY1, NAMPT, TBX21
Column: 12891_2025_8563_MOESM3_ESM.tsv--node2

Genes (8): SP1, NFKB1, ETV4, RELA, SPI1, JUN, CEBPB, STAT1
Column: 12891_2025_8563_MOESM4_ESM.tsv--Key_TF

Genes (29): HADHB, IFNG, ISG15, OAS1, TNF, CCR5, OASL, TIMP1, TRIM25, TBX21, CXCL11, CXCL10, BSG, RSAD2, AFP, IFI44L, IFIT2, IFI44, ONECUT2, IFIT1, MMP1, IFIH1, TMEM183A, PDIK1L, MMP7, IFIT3, IFIT1B, CXCL9, DEUP1
Column: 12891_2025_8563_MOESM6_ESM.txt--Symbol

Paper: PMC12057041
